Paper: PMC10568628
Gene lists read by software from the paper's tables and supplementary files (Rummagene). Names were converted to human gene symbols, whatever the organism studied; row order is not kept.

Column: Table2.XLSX-Sheet1-Gene
Caption: Click here for additional data file
Genes (475): ABCB11, ABCC1, ABCD1, ABL1, ACOX2, ADAM9, ADIPOQ, ADNP2, ADPRS, AGAP3, AIF1, AIFM1, AIFM2, AK4, AKR1C3, AKR7A2, AKT1, ALAD, ALDH3B1, ALKBH1, ALKBH2, ALKBH3, ALKBH5, ALOX5, ALS2, ANGPTL7, ANKRD2, ANKZF1, ANXA1, APEX1, APOA4, APOD, APOE, APP, APTX, AQP1, AREG, ARG1, ARL6IP5, ARNT, ATF2, ATF4, ATOX1, ATP13A2, ATP2A2, ATP7A, ATRN, AXL, BAD, BAG5, BAK1, BANF1, BCL2, BECN1, BID, BMAL1, BMP7, BNIP3, BRF2, BTG1, BTK, C19orf12, CA3, CAMKK2, CAPN2, CASP3, CAT, CCS, CD36, CD38, CDK1, CHCHD2, CHD6, CHRNA4, CHUK, CLN8, COA8, COL1A1, CPEB2, CREB1, CRK, CRYAB, CRYGD, CRYZ, CTNNB1, CYB5B, CYBB, CYGB, CYP1A1, CYP1B1, CYP2E1, DAPK1, DDR2, DGKK, DHCR24, DHFR, DHRS2, DIABLO, DNAJC15, DUOX1, DUOX2, ECT2, EDN1, EDNRA, EGFR, EIF2S1, ENDOG, EPAS1, EPX, ERCC1, ERCC2, ERCC3, ERCC6, ERCC6L2, ERCC8, ERMP1, ERN1, ERO1A, ETFDH, ETV5, EZH2, FABP1, FANCC, FANCD2, FBLN5, FBXO7, FBXW7, FER, FKBP1B, FOS, FOSL1, FOXO1, FOXO3, FOXP1, FTO, FUT8, FXN, FXYD2, FYN, FZD1, G6PD, GATA4, GBA1, GCH1, GCLC, GCLM, GFER, GGT7, GJB2, GLRX2, GPR37, GPR37L1, GPX1, GPX2, GPX3, GPX4, GPX5, GPX6, GPX8, GSKIP, GSR, GSS, GSTA2, GSTP1, GSTT2, HAO1, HBA1, HBB, HDAC2, HDAC6, HEBP2, HGF, HIF1A, HMOX1, HMOX2, HNRNPM, HP, HSF1, HSPA1A, HSPA1B, HSPB1, HTRA2, HYAL1, HYAL2, IDH1, IL10, IL18BP, IL1A, IL6, IMPACT, INS, IPCEF1, JAK2, JUN, JUNB, KCNA5, KDM6B, KEAP1, KLF2, KRT1, LANCL1, LIAS, LONP1, LPO, LRRK2, MACROH2A1, MAFF, MAFG, MAFK, MAOA, MAP1LC3A, MAP3K5, MAPK1, MAPK10, MAPK13, MAPK14, MAPK3, MAPK7, MAPK8, MAPK9, MAPKAP1, MAPT, MBL2, MCL1, MCTP1, MEAK7, MELK, MET, MGAT3, MGMT, MGST1, MICB, MMP14, MMP2, MMP3, MMP9, MPO, MPV17, MSH2, MSRA, MSRB2, MSRB3, MT-ATP6, MT-CO1, MT-CO2, MT-ND3, MT-ND4, MT-ND5, MT-ND6, MT1X, MT3, MTF1, MYEF2, NAPRT, NCF1, NCOA7, NDUFA12, NDUFA6, NDUFB4, NDUFC2, NDUFS2, NDUFS8, NEIL1, NET1, NFE2L1, NFE2L2, NFIX, NFKB1, NME5, NME8, NOL3, NONO, NOS3, NOX1, NOX3, NOX4, NQO1, NR4A2, NR4A3, NUDT1, NUDT15, NUDT2, NUPR1, OGG1, OSER1, OSGIN1, OSGIN2, OXR1, OXSR1, P4HB, PAGE4, PARK7, PARP1, PAWR, PAX2, PCGF2, PCNA, PDCD10, PDE12, PDE8A, PDGFD, PDGFRA, PDGFRB, PDK1, PDK2, PDLIM1, PENK, PINK1, PJVK, PKD2, PLA2R1, PLEKHA1, PLK3, PML, PNKP, PNPLA8, PNPT1, PON2, POR, PPARGC1A, PPARGC1B, PPIA, PPIF, PPP1R15B, PPP2CB, PRDX1, PRDX2, PRDX3, PRDX4, PRDX5, PRDX6, PRKAA1, PRKAA2, PRKCA, PRKCB, PRKCD, PRKD1, PRKN, PRKRA, PRNP, PRODH, PRR5L, PSEN1, PSIP1, PSMB5, PTGS1, PTGS2, PTK2B, PTPRK, PTPRN, PXDN, PXDNL, PXN, PYCR1, PYCR2, PYROXD1, RACK1, RAD52, RBM11, RBPMS, RBX1, RCAN1, RELA, REST, RGS14, RHOA, RHOB, RIPK1, RIPK3, RNF112, ROMO1, RPS3, RRM2B, RWDD1, S100A7, SCARA3, SCGB1A1, SDC1, SDHD, SELENOK, SELENON, SELENOP, SELENOS, SESN1, SESN2, SESN3, SETX, SFPQ, SGK2, SHMT2, SHPK, SIGMAR1, SIN3A, SIRPA, SIRT1, SIRT2, SLC1A1, SLC23A2, SLC25A23, SLC25A24, SLC4A11, SLC7A11, SLC8A1, SMPD3, SNCA, SOD1, SOD2, SOD3, SP1, SPHK1, SRC, SRXN1, STAT1, STAT6, STAU1, STAU2, STC2, STK24, STK25, STK26, STOML2, STOX1, STX2, STX4, SUMO4, TACR1, TAT, TBC1D24, TDG, THG1L, TLDC2, TLR4, TLR6, TMEM161A, TMIGD1, TNF, TNFAIP3, TOR1A, TP53, TP53INP1, TPM1, TPO, TRAP1, TREM2, TREX1, TRPA1, TRPM2, TSC1, TWIST1, TXN, TXN2, TXNIP, TXNRD1, TXNRD2, UBE3A, UBQLN1, UCN, UCP1, UCP2, UCP3, UGT1A6, VCP, VKORC1L1, VNN1, VRK2, WNT1, WNT16, WRN, XDH, XRCC1, ZC3H12A, ZFAND1, ZNF277, ZNF580, ZNF622

Column: Table4.XLSX-Sheet1-Variable
Caption: Click here for additional data file
Genes (8): FOS, GPX4, HMOX1, POR, PRDX1, PRDX5, PRDX6, TXN

Column: Table3.XLSX-Hepatocytes-Gene
Caption: Click here for additional data file
Genes (24): AREG, ARG1, BTG1, CHCHD2, FOS, GCLM, HP, JUNB, KDM6B, KLF2, MCL1, MSRB2, MT1X, NDUFB4, NR4A2, NR4A3, POR, PRDX3, PRDX4, PRDX6, RBX1, ROMO1, SDC1, TNFAIP3

Column: Table3.XLSX-T_memory_cells-Gene
Caption: Click here for additional data file
Genes (46): ANXA1, ATOX1, ATP2A2, BID, BTG1, CLN8, CYBB, DAPK1, FABP1, FYN, GPX1, GPX3, GPX4, GSTP1, HIF1A, HMOX1, HP, HSPA1A, HSPA1B, HSPB1, IDH1, JUN, KDM6B, KLF2, MAFF, MGST1, MMP9, NCF1, NFE2L2, NFKB1, NR4A3, NUPR1, P4HB, PPIF, PPP1R15B, PRDX1, PRDX3, PRDX5, PTGS2, RCAN1, RHOA, RHOB, SIRPA, STAT1, TPM1, TREM2

Column: Table3.XLSX-Mucosal-associated_invariant_T-Gene
Caption: Click here for additional data file
Genes (18): AREG, ATOX1, BANF1, FYN, HSPA1A, HSPA1B, HSPB1, KDM6B, MCL1, MT-ND3, NDUFC2, NQO1, NR4A2, PRDX1, PRDX3, PRDX5, SOD1, TXN

Column: Table3.XLSX-Gamma_delta_T_cells-Gene
Caption: Click here for additional data file
Genes (10): BANF1, FYN, HP, HSPA1B, JUN, KLF2, NR4A2, PRDX1, RHOB, SOD1

Column: Table3.XLSX-B_cells-Gene
Caption: Click here for additional data file
Genes (23): AREG, ATOX1, BTG1, CD38, ERN1, FOXP1, HSPA1B, HSPB1, KDM6B, MGST1, MT-ATP6, MT-ND3, NDUFC2, NR4A2, NUPR1, P4HB, PRDX4, PRDX5, PRNP, RPS3, TXN, TXNIP, UCP2

Column: Table3.XLSX-Dendritic_cells-Gene
Caption: Click here for additional data file
Genes (35): ATOX1, AXL, BANF1, BNIP3, CYBB, ERO1A, FABP1, FOS, FYN, GPX4, HMOX1, HP, HSPA1A, HSPA1B, HSPB1, IDH1, JUNB, KLF2, MCL1, NDUFC2, NQO1, NR4A2, PON2, PRDX1, PRDX2, PRDX4, PRDX6, PRKCB, PRNP, PSMB5, ROMO1, SHMT2, STOML2, TNFAIP3, TREM2
